Gene lists read by software from the paper's tables and supplementary files (Rummagene). Names were converted to human gene symbols, whatever the organism studied; row order is not kept.

Genes (6): APOB, ANGPTL3, HMGCR, NPC1L1, PCSK9, ACLY
Column: loac004.nxml-Table_1-Target

Paper: PMC11749099
